Paper: PMC8642897
Gene lists read by software from the paper's tables and supplementary files (Rummagene). Names were converted to human gene symbols, whatever the organism studied; row order is not kept.

Column: 12872_2021_2409_MOESM1_ESM.xls-GSE19151_diff-logFC
Caption: We compared the gene expression between normal and VT samples by analyzing GSE**1**  Additional file 1. DEGs of GSE19151 and GSE48000
Genes (615): ABCG2 ABR ACAT1 ACLY ACP1 ACTN1 ACTN4 ACTR6 ADAM8 ADAMTS5 ADPRM AGO3 AGPAT5 AHSP AKIRIN1 AKR1C3 ALG5 ALPL ANAPC10 ANKFY1 ANKRD46 ANPEP ANXA1 ANXA3 AOC2 AP1S2 APBB1IP APOBR ARG1 ARHGAP17 ARHGDIA ARHGEF11 ARHGEF18 ARHGEF2 ARID3A ARL4A ARL6IP5 ATG2B ATP2A3 ATP5F1C ATP5F1E ATP5MG ATP5MJ ATP5PB ATP5PF ATP5PO ATP6V1A ATP6V1G1 BBOF1 BBX BCL2A1 BCL6 BCOR BFAR BHLHE40 BIRC2 BLVRB BNIP3L BPGM BRD1 C4BPA C9orf78 CA1 CALCOCO1 CAMLG CAPZA1 CAPZA2 CASP3 CBX4 CCDC15 CCDC59 CCNB1IP1 CCNG2 CCNL2 CCNT1 CCT2 CD244 CD2AP CD37 CD3D CD3E CD3G CD46 CD48 CD52 CD6 CD69 CD7 CD74 CDC37 CEBPZ CENPT CEP15 CGRRF1 CHCHD2 CHD1 CHI3L1 CHMP5 CKLF CKS2 CLC CLEC2B CLIC1 CLIC2 CLPTM1 CMC2 CNIH4 CNN2 CNOT3 COMMD10 COMMD3 COMMD8 COPG1 COPS2 COPS4 COPS5 CORO1A COX20 COX6A1 COX6C COX7A2 COX7B COX7C COXFA4 CPSF7 CR2 CRBN CREBBP CREG1 CRIPT CSF2RB CSF3R CSTA CTNNAL1 CTSO CXCR2 CYCS CYP4F3 CYTH1 CYTH4 DBI DCUN1D1 DDX21 DENND1B DENND3 DENND5A DGKA DLST DNAJA1 DNAJB14 DNAJC15 DPM2 DRG1 DUSP1 DYNLT3 DYSF EHBP1L1 EID1 EIF1AX EIF2S3 EIF3E ELMO1 ELMO2 EMG1 EML4 EPB42 ERAP2 ERGIC2 ERH ETFA EVI2A FAM169A FAU FECH FHL2 FIS1 FKBP1B FKBP5 FLI1 FLNA FLOT2 FMNL1 FOS FPR2 G6PD GALNT11 GANAB GBF1 GLRX GLRX2 GLRX5 GMFB GMPR GNA13 GNG10 GNG11 GPR171 GPR18 GPR183 GPR65 GRN GSN GSTO1 GTF2H5 GTPBP8 GYPA GYPB GZMA GZMH GZMK H4C11 HAT1 HAX1 HBD HBQ1 HDC HGS HIGD1A HIKESHI HINT1 HIRA HK2 HMBS HMGB1 HNRNPA0 HOPX HSP90AA1 HSP90AB1 ICAM1 IFI27 IFI44L IFIT1 IFIT5 IGF2R IGK IGSF6 IL7 INPP4B INPP5D IRF2 IRS2 ISCA1 ISG15 ITGA6 ITGB2 ITM2A JMJD1C KAT2B KDM5D KIF1B KLF1 KLHDC10 KLRB1 KLRC3 KLRF1 KRR1 KRT1 KTN1 LAIR2 LAMP1 LAMTOR3 LEF1 LEPROT LGALS1 LGALS3 LITAF LONRF1 LPAR6 LSM1 LSM14B LSP1 LTBP3 LY96 LYRM2 MANSC1 MAP7D1 MCTP1 MCTS1 MCUR1 MDH1 MED13 METAP2 METTL9 MGAM MKRN1 MMP9 MOSPD1 MPC2 MRPL11 MRPL13 MRPL15 MRPL19 MRPL22 MRPL3 MRPL33 MRPL40 MRPL57 MRPL58 MRPS15 MRPS28 MRPS31 MRPS33 MS4A4A MSL2 MSMO1 MTA1 MTHFD2 MTMR3 MVP MXD1 MXI1 MXRA7 MYBL1 MYC MYH9 MYL12B MYL4 MYL6B MYO9B MYOM2 NAA15 NADK NAT1 NBEAL2 NCOA6 NDRG3 NDUFA1 NDUFA5 NDUFA6 NDUFA7 NDUFB1 NDUFB2 NDUFB3 NDUFB6 NFAT5 NFYC NKAPD1 NME1 NOC3L NOP10 NOTCH1 NR1D2 NRIP1 NSA2 NTAN1 NUCB1 NUCB2 NUP153 NUP37 NUP93 NXT2 OGDH OLA1 OPTN OSBPL8 OXR1 P2RY14 PACSIN2 PADI2 PBXIP1 PDCD10 PDIA3 PDP1 PEX2 PF4V1 PFAS PFDN5 PI4KA PIGK PIK3CD PIK3R1 PIP5K1A PJA2 PLEC PLEK2 PLEKHA1 PLXDC2 PMAIP1 PNP POLR1D POLR2K POMP PPA1 PPA2 PPBP PPID PPIG PPM1A PPP2R1A PRDX4 PRKACB PRKAR1A PRKCD PRKCSH PRPF8 PSD4 PSMA2 PSMA4 PSMA7 PSMB7 PSMC2 PSMC6 PSMD10 PSMD14 PTCD2 PTER PTGDR PTK2B PTPN4 PTPN6 PXN PYROXD1 RAB35 RAB5C RALA RAPGEF6 RASA3 RB1CC1 RBX1 RECQL RGCC RHOB RLIG1 RMDN1 RNASE2 RNASE6 RNF11 RNF19B RNF24 RNF44 RORA RPA3 RPF1 RPL15 RPL24 RPL26L1 RPL27 RPL30 RPL31 RPL34 RPL35 RPL36AL RPL37 RPL39 RPL41 RPL7 RPL9 RPLP0 RPS10 RPS15A RPS17 RPS18 RPS21 RPS23 RPS24 RPS25 RPS27 RPS27A RPS27L RPS29 RPS7 RSAD2 RSL24D1 RSRC1 RTP4 RWDD1 S100A12 S100A8 SAMSN1 SAR1B SBNO2 SCAF11 SDF4 SEC16A SEC62 SELENBP1 SERPINE2 SETD1B SGK1 SH2B2 SIAH2 SIGLEC5 SIRPA SLC14A1 SLC16A7 SLC25A36 SLC26A2 SLC6A6 SLC7A6 SLIRP SLPI SMC5 SMURF2 SNAP23 SNAPC1 SNCA SNRPD2 SNRPG SNX3 SNX4 SOD1 SOWAHC SPI1 SPIN1 SREK1IP1 SRP9 SRPRA SRRD SRRM2 SRSF11 SRSF5 SS18L2 SSB ST8SIA4 STAG2 STAT3 STAT6 STIP1 STX8 SUB1 SUPT6H SUSD6 SUZ12 SVIL TAF7 TASL TAX1BP1 TBPL1 TEFM TENT5C TET3 TFDP2 TFEC THBD THOC7 THRAP3 TIMM8B TLE3 TLN1 TMA7 TMBIM4 TMCO1 TMEM106B TMEM126B TMEM14B TMEM259 TMEM260 TMOD1 TMX1 TNFAIP6 TNFSF10 TP53 TPRKB TRAK2 TRANK1 TRAT1 TRIAP1 TRIM23 TRIM58 TRRAP TSC22D3 TSPAN5 TSPO2 TTBK2 TTC33 TXNDC9 UBA1 UBE2W UBE4B UBFD1 UBL5 UCHL3 UFL1 UGCG ULK1 UPF1 UQCR11 UQCRB UQCRQ USP1 UTRN VAMP2 VAMP7 VAMP8 VBP1 VRK1 VTI1B WASHC3 WDR1 WLS XAF1 XK YOD1 YPEL5 ZBTB18 ZBTB38 ZBTB44 ZCCHC10 ZFP36 ZFP36L2 ZMIZ1 ZNF12 ZNF136 ZNF148 ZNF217 ZNF22 ZNF267 ZNF292 ZNF430 ZNF654 ZNF692 ZNF91 ZNHIT3 ZWILCH ZYX

Column: 12872_2021_2409_MOESM1_ESM.xls-GSE48000_diff-logFC
Caption: We compared the gene expression between normal and VT samples by analyzing GSE**1**  Additional file 1. DEGs of GSE19151 and GSE48000
Genes (1248): A4GALT AAAS AAMDC ABCB11 ABHD10 ABHD14A ABHD14B ABHD18 ABI3 ACADS ACKR1 ACOT13 ACP2 ACP5 ACRBP ACSS3 ACTL8 ACTN3 ADAM7 ADAM9 ADAMTS1 ADAMTS16 ADCK2 ADCK5 ADCY4 ADGRE1 ADH6 ADPRH ADPRM ADRA1B AFAP1L2 AGAP2 AGAP6 AGO1 AGPAT3 AGTR2 AHCY AHSP AKAP3 AKAP9 AKR1C3 AKT2 ALDH18A1 ALKBH3 ALKBH4 ALKBH8 ANKDD1A ANKHD1-EIF4EBP3 ANKS3 AP2B1 AP3S2 AP5Z1 APCDD1L AQP1 AQP10 AQP12A ARB2A ARFRP1 ARHGAP26 ARHGEF16 ARHGEF19 ARL4A ARL4C ARMC7 ARRDC1 ARSG ASB13 ASIP ASPHD2 ASTL ASTN1 ATF6B ATF7IP2 ATG16L2 ATL3 ATOX1 ATP5MK ATP6V1E2 ATP9A ATPAF2 ATXN3 AVEN AVL9 AVPR1B B3GALT4 B3GAT3 B3GNT8 B4GALNT4 BAK1 BARD1 BARHL2 BATF BATF2 BBLN BBOF1 BCAT1 BDKRB1 BEST4 BFAR BIK BIN2 BLOC1S1 BMP3 BPHL BPNT1 BRAF BRD1 BRICD5 BRINP2 BTD BTLA BYSL C12orf43 C16orf86 C16orf89 C18orf32 C19orf25 C1QB C1QL1 C1orf159 C1orf54 C3orf22 C5 C6orf89 C8B C8orf34 C9orf40 C9orf43 CA6 CACNA2D3 CACNG1 CACNG7 CADM4 CALCOCO2 CALCRL CALML6 CALR CAMK2A CAMKMT CAPG CARD16 CARMIL1 CASKIN2 CASP5 CATSPER1 CAVIN1 CBS CBX5 CCDC107 CCDC124 CCDC127 CCDC142 CCDC22 CCDC24 CCDC71 CCDC9 CCDC93 CCL13 CCL8 CCNQ CCNT1 CCT5 CD101 CD109 CD1B CD244 CD300LB CD320 CD3G CD4 CD46 CD5 CDC27 CDC34 CDCA7L CDH16 CDK11B CDK12 CDKL1 CDRT4 CDS1 CDS2 CDSN CDY2B CELA1 CELA2B CEP104 CEP164 CEP57 CEP72 CEP85L CERS4 CFAP20DC CFAP46 CFHR1 CHCHD1 CHCHD5 CHD1L CHD9 CHGA CHMP1B CHRAC1 CHRNA10 CHRNA6 CHRNB2 CHRNB3 CIAPIN1 CIB2 CIMAP1C CIMAP2 CINP CISD2 CITED4 CIZ1 CLDN3 CLEC14A CLEC18C CLEC1B CLEC4D CLEC7A CLHC1 CLIC2 CLIP2 CLN3 CLN5 CLN6 CLRN3 CMC2 CMTM5 CMTM8 CNNM1 CNPY2 CNTRL COL13A1 COPS9 CORO1C COX14 COX7B COXFA4 CPNE9 CPTP CREB3 CRLF3 CRNKL1 CROT CRYGS CRYL1 CSF2RB CSNK2A2 CSTA CT83 CTDSPL CTSF CTSK CTSV CXCL10 CXCL8 CXXC4 CXorf65 CYP17A1 CYP26C1 CYP2R1 CYP2S1 CYP4F12 CYP4F22 CYP51A1 CYSLTR2 DACT3 DCAF4L1 DDAH2 DDB2 DDI2 DDIT3 DDX20 DEDD DEFB121 DENND1A DERL2 DGAT2 DHRS13 DHRS4L2 DHTKD1 DHX32 DHX38 DHX8 DKKL1 DLG4 DLG5 DMAC1 DMAC2L DMRTB1 DMXL2 DNAAF11 DNAH5 DNAJB13 DNAJB8 DNAJC2 DNMBP DNPH1 DNTTIP2 DOCK10 DOK3 DOLK DPCD DRAM2 DRG1 DTX1 DUS1L DUSP14 DVL2 DXO DYM DYNC2H1 DYRK4 E2F1 EAPP EBP ECHDC3 ECI1 EDC3 EFCAB12 EFNA4 EIF1AD EIF2B2 EIF2S2 ELOB EMC1 EMC2 EMP2 EN2 ENDOG ENO2 ENPP1 ENTHD1 EPC1 EPHB4 EPHX1 EPM2AIP1 EPOR ERF ERG28 ERLIN1 ETHE1 ETV2 EVX1 EXOC8 EXOSC4 EXOSC5 EXOSC7 EXOSC9 FABP4 FABP7 FADS1 FAH FAM111B FAM114A2 FAM120AOS FAM162A FAM204A FAM234A FAM76A FAP FARS2 FBLN7 FBXL15 FBXL7 FBXL8 FBXO33 FBXO6 FBXW9 FCER1A FCGR1A FCGR2C FCSK FECH FERD3L FICD FIS1 FKBP1B FLYWCH2 FN3K FOLR2 FOLR3 FOS FOSL2 FOXD4L3 FOXF2 FOXI3 FOXJ1 FPR2 FRRS1L FUNDC2 FUOM FUS FUT7 FXYD6 FZD2 G6PC3 GADD45GIP1 GALNT17 GALNT4 GALNT6 GAS2L3 GATAD1 GCAT GCNA GDAP2 GDE1 GDPD5 GET3 GFOD1 GFRA2 GFUS GGPS1 GGT7 GHDC GINM1 GIP GK5 GLB1L GLCE GLMP GLOD5 GLT1D1 GML GNB1L GORASP1 GPKOW GPR132 GPR26 GPR68 GPRIN3 GRAP2 GRWD1 GSS GSTO2 GTPBP1 GUCA1A GYPB H1-3 H1-6 H2AC21 H2BC26 H3C4 H4C3 H4C8 HABP2 HACE1 HACL2 HAPLN3 HBE1 HDAC10 HDC HDDC3 HEATR6 HECTD3 HES6 HILPDA HINFP HMBS HMGB3 HMGCL HNF1A HNRNPH1 HNRNPH3 HOOK1 HOXB7 HOXC9 HS1BP3 HS3ST5 HSD17B10 HSD3B2 HSDL1 HSDL2 HSF1 HSPA5 HSPE1 HSPG2 HTR1D HTRA3 HUWE1 HYAL3 HYOU1 IDH2 IER5L IFI27 IFI27L1 IFI44L IFIT1B IFIT5 IFT25 IFT52 IFT57 IFT74 IGF2BP1 IGFBP1 IGFBP4 IGHMBP2 IKZF3 IL17F IL1RAPL1 IL31RA IL3RA IL9R INHBA INKA1 INO80D INSR INTS5 IPMK IQCN IRAK4 IRF2BP1 IRS4 ISCA2 ISOC2 ITIH4 ITLN1 IVD JAK1 JCHAIN JMJD6 JOSD2 JSRP1 KBTBD8 KCNA10 KCNA6 KCNE1 KCNJ13 KCNK17 KCNMB1 KCNN1 KCTD11 KCTD15 KDM5B KDSR KIF1C KIR2DS4 KLC3 KLF1 KLHDC8B KLHL15 KLHL35 KLKB1 KMT5C KRI1 KRT3 KRT32 KRT74 KRT75 KRT8 KRTAP10-3 KRTAP19-7 KRTAP24-1 KRTAP5-1 KRTAP5-9 LAMP5 LCTL LDB1 LDLRAD3 LENEP LGALS9 LGI2 LHFPL6 LILRA4 LIMD1 LIN37 LIN7A LIN7B LIX1L LMAN1L LMTK3 LOXHD1 LOXL4 LRIG2 LRMDA LRP1 LRP3 LRRC28 LRRC46 LRRC75B LRRC8A LRRTM2 LUC7L2 LUZP2 LY6G6C LY96 LYRM2 MAB21L1 MACROH2A2 MAFK MAGEB6 MAGOH MAK16 MAOA MAOB MAP1A MAP2K7 MAP3K9 MAP6D1 MAPK12 MAST2 MAZ MB21D2 MBD3 MC2R MCMBP MCPH1 MCRIP1 MCTS1 MCU MCUR1 MDFI MDP1 MED11 MED13L MED18 MED4 MEF2C MET METTL16 METTL22 METTL2A METTL5 METTL8 MEX3C MFHAS1 MGMT MGST3 MICALL1 MIEF1 MIGA2 MIX23 MLLT11 MLYCD MNDA MOGAT3 MORN4 MPL MR1 MRPL12 MRPL13 MRPL14 MRPL15 MRPL2 MRPL30 MRPL45 MRPL48 MRPL49 MRPL50 MRPL53 MRPL58 MRPL9 MRPS15 MRPS16 MRPS33 MRTFA MS4A10 MSI2 MSL3 MSX1 MSX2 MT1A MT1F MT1X MTAP MTF2 MTFP1 MTG2 MTHFR MTNR1B MUC1 MUL1 MVK MXD3 MYEOV MYL4 MYL6B MZT2B NAA15 NAA38 NAA40 NABP2 NAGA NALF2 NAMPT NANS NAV1 NAXE NCBP3 NCKIPSD NCR3 NDOR1 NDUFA7 NDUFA9 NDUFC1 NDUFS4 NDUFS5 NECAB1 NECAB2 NEMP1 NENF NEUROD6 NFIA NFKBIE NFKBIL1 NFRKB NICOL1 NID2 NKD2 NKTR NKX2-3 NKX2-8 NKX3-1 NLGN3 NLRP10 NME4 NPAT NR0B1 NR2F6 NR3C1 NREP NRIP3 NSDHL NT5C3B NT5M NTNG2 NTPCR NUDT14 NUF2 NUP155 NUS1 NXPH1 NYAP2 NYX ODAD4 ODAPH ODF4 OIT3 OPN1LW OR10S1 OR11H4 OR1G1 OR2C3 OR2T1 OR2T11 OR2T8 OR4K13 OR51D1 OR51S1 OR52M1 OR52N2 OR56A3 OR5AS1 OR7C2 OR7G2 ORAI1 ORC3 OTUB1 OXSM P2RX4 P4HA1 PA2G4 PAAF1 PAFAH2 PAGE2 PANK3 PAQR7 PARD3 PARD6A PAWR PBX1 PCCA PCGF1 PCMTD1 PCNX4 PCTP PCYT1A PDCD5 PDE2A PDE6G PDE6H PDIA4 PDK1 PDZD8 PEBP4 PELI1 PF4V1 PFN3 PFN4 PGC PHLDA3 PHYHD1 PI4K2A PIGP PIGQ PIK3R3 PIP PIP4K2C PIP5K1A PLA2G4C PLCD1 PLCE1 PLEK2 PLEKHA8 PLEKHB1 PLEKHH1 PLK2 PLK3 PODN POF1B POGZ POLD4 POLDIP2 POLL POLR1F POLR2D POLR2K POLR2L POLR3K POMC POP7 POSTN POU2AF2 POU2F2 PPARGC1B PPDPF PPIF PPP1R16A PPP2R5B PRDM7 PRDX4 PREB PRKAB1 PRKD3 PROM2 PRORP PRPF39 PRPH PRR11 PRR15L PRR3 PRR7 PRRC2C PRRT3 PRTN3 PSMA2 PSMD5 PSME3 PSTK PTCH1 PTDSS2 PTGIR PTGR3 PTMS PTPN5 PTRH1 PUDP PUSL1 PXDN PYGM PYM1 QSOX2 RAB11B RAB11FIP5 RAB1B RAB20 RAB33B RAB36 RAB3B RAB3D RAB3IL1 RAI1 RANGRF RAP2A RASSF3 RASSF4 RBBP5 RBBP9 RBM12B RBM45 RBM7 RBMY1F RC3H2 RELB REN RFT1 RGPD6 RGS6 RHAG RHBDL3 RHCE RHD RHOBTB3 RHOV RIMS1 RIOX1 RIPPLY3 RITA1 RNASE3 RNASEH2A RNF121 RNF139 RNF144B RNF157 RNF170 RNF180 RNF183 RNF2 RNF26 RNPEPL1 ROGDI RPAP2 RPF2 RPL14 RPL23A RPP25 RPRD2 RPS15A RPS21 RPS23 RSAD1 RSRP1 RTL9 RTP4 RUNDC3A S100A12 SAFB SAMD14 SAMD4B SAP30 SAT2 SCGB1C1 SCGN SCN4A SCN7A SCRT2 SCTR SDCBP SDE2 SDHAF4 SEC14L4 SEC16B SELENOH SELENOI SELENOW SELP SEMA3G SGK1 SH3PXD2B SH3TC1 SHARPIN SHISAL2A SHLD1 SHROOM1 SIN3B SIRPB1 SKP1 SLC12A4 SLC16A2 SLC1A2 SLC1A3 SLC1A5 SLC1A6 SLC22A16 SLC22A8 SLC24A3 SLC25A11 SLC25A27 SLC27A5 SLC29A2 SLC2A7 SLC35D2 SLC35D4 SLC35F6 SLC38A4 SLC38A6 SLC39A13 SLC3A1 SLC5A9 SLC6A3 SLC9A3 SLC9A9 SLFN13 SLIRP SLITRK2 SLITRK4 SLPI SMAP1 SMARCAL1 SMCP SMDT1 SMIM19 SMIM7 SMPD2 SMPD4 SMUG1 SNAP23 SNAPIN SNCG SNRPD3 SNTA1 SNX10 SOX12 SPATA13 SPATA20 SPIN1 SPINK1 SPOCD1 SPPL2C SPRING1 SPRR1A SPRYD4 SPZ1 SQOR SRFBP1 SRGAP2B SRPRB SSC4D SSH1 STAG3 STARD8 STBD1 STK11 STK32B STOML1 STX8 SUN5 SUPT6H SUV39H1 SVBP SWSAP1 SWT1 SYMPK SYNJ2 SYP SYT16 SYT3 SYTL5 TAAR8 TACO1 TAF4 TAL1 TAMALIN TAOK1 TAP1 TAPT1 TAS1R2 TAS2R10 TASL TBC1D22B TBC1D4 TBCEL TBKBP1 TBX10 TBX15 TCEAL5 TCEAL8 TCF3 TCF4 TCN1 TCP11L2 TEF TF TGIF2 TGM6 THOC1 THOC2 THOC6 THOP1 THTPA TICAM2 TIMM10 TINCR TIPE1 TIPE2 TLCD4 TLNRD1 TLR2 TMC4 TMC5 TMC7 TMCC2 TMCC3 TMED1 TMEM102 TMEM106C TMEM11 TMEM119 TMEM121B TMEM126A TMEM127 TMEM132A TMEM141 TMEM170A TMEM176B TMEM177 TMEM184A TMEM198 TMEM207 TMEM222 TMEM229B TMEM248 TMEM268 TMEM41A TMEM43 TMEM45B TMEM81 TMEM87B TMEM88 TMEM8B TMEM9 TNFAIP2 TNFRSF10C TNFRSF17 TNFRSF9 TNIK TNNT1 TOM1L2 TOMM22 TOP6BL TOX TOX4 TP53I3 TPH1 TPRG1 TRAF2 TRIAP1 TRIB3 TRIM27 TRIM42 TRIM67 TRMT10A TRMT10C TRMU TRPM2 TRPM4 TSKU TSLIG2 TSPAN10 TSPAN31 TSPOAP1 TSPYL6 TSR3 TTC1 TTC16 TTC39C TTC7B TTLL12 TTLL5 TXN2 TXNL1 TYW3 UBAP2 UBE2D2 UBE2R2 UBE2S UBE2U UBFD1 UBL5 UBR3 UBXN10 UBXN4 UCHL3 UGT1A3 UMPS UPK1A UQCC2 USE1 USP14 USP33 USP34 USP45 VANGL1 VCF2 VIPAS39 VNN1 VPS11 VPS18 VPS33B VPS4A VWA3B WASHC3 WDCP WDR25 WDR55 WDR73 WDR83 WDR86 WRAP53 WSCD1 WWC1 XIAP XK XPNPEP2 XXYLT1 YIPF2 YIPF6 YKT6 YPEL4 ZBTB3 ZBTB43 ZBTB44 ZBTB7A ZBTB9 ZC2HC1A ZCCHC2 ZCCHC8 ZDHHC14 ZFP36L2 ZKSCAN5 ZMIZ1 ZNF101 ZNF140 ZNF169 ZNF175 ZNF211 ZNF213 ZNF219 ZNF324 ZNF34 ZNF341 ZNF346 ZNF35 ZNF354A ZNF408 ZNF410 ZNF416 ZNF426 ZNF439 ZNF480 ZNF484 ZNF524 ZNF551 ZNF562 ZNF563 ZNF564 ZNF615 ZNF641 ZNF668 ZNF677 ZNF678 ZNF721 ZNF79 ZNF805 ZNF875 ZSCAN16 ZSWIM1

Column: 12872_2021_2409_MOESM1_ESM.xls-overlapped_upregulated_genes-gene_symbol
Caption: We compared the gene expression between normal and VT samples by analyzing GSE**1**  Additional file 1. DEGs of GSE19151 and GSE48000
Genes (52): AHSP AKR1C3 ARL4A BFAR CCNT1 CD244 CD3G CLIC2 COX7B COXFA4 CSTA DRG1 FECH FIS1 FKBP1B GYPB HMBS IFI27 IFI44L IFIT5 KLF1 LY96 LYRM2 MCTS1 MRPL13 MRPL15 MRPL58 MRPS15 MRPS33 MYL4 MYL6B NDUFA7 PF4V1 PLEK2 POLR2K PRDX4 PSMA2 RPS15A RPS21 RTP4 S100A12 SLPI SPIN1 STX8 TASL TRIAP1 UBFD1 UBL5 UCHL3 WASHC3 XK ZBTB44

Column: 12872_2021_2409_MOESM1_ESM.xls-overlapped_downregulated_genes-gene_symbol
Caption: We compared the gene expression between normal and VT samples by analyzing GSE**1**  Additional file 1. DEGs of GSE19151 and GSE48000
Genes (10): BRD1 CD46 CSF2RB FOS FPR2 HDC SGK1 SNAP23 ZFP36L2 ZMIZ1

Column: 12872_2021_2409_MOESM3_ESM.xls-supplementary_file_2-Unnamed_0
Caption: considered to represent mild to moderate preservation, while scores above 10 represent excellent preservation [2**3**]  Additional file 3. 65 DEGs in the magenta module
Genes (65): ABCC4 ABCG2 ACP1 ARL4A BBOF1 BEX3 BNIP3L BPGM C9orf78 CA1 CA2 CCDC15 CHPT1 CLIC2 CREG1 CTNNAL1 CYBRD1 FECH FHL2 GABARAPL2 GADD45A GDE1 GLRX5 GNG11 GYPA GYPB GYPE H2AC8 HEBP1 IFI27 IFT52 ISCA1 KAT2B LGALS3 MCUR1 METTL9 NSUN3 NTAN1 OPTN PCTP PIGC PNP PRKAR2B PTTG1 RAP2A REXO2 RGCC RHD RIOK3 RNF11 RNF14 RPIA SEC62 SIAH2 SLC14A1 SNCA SNX3 STOM TBPL1 TMEM9B TRAK2 TSPAN7 VTI1B XK YOD1
